Paper: PMC9724298
Source: Rummagene, which extracts columns of genes from supplementary tables. Genes are given as human symbols even where the study used another organism, and not in the table's order.

Column: 12967_2022_3786_MOESM1_ESM.docx-0-Closest_gene
Caption: protein expression, CSF biomarkers and that of imaging quality control of a total of **1**  Additional file 1: Table. S1 Summary of multiple SNPs based on GWAS and large-scale meta-analyses for lipid pathway-based genotypes. Table. S2 Concentrations of cholesterol metabolites in blood correlated with cognition across the AD spectrum. Table. S3 Anatomical locations of the 226 regions of interest used to characterize the 10 resting-state networks. Table. S4 Canonical correlation coefficients and p values within- and between the ten predefined RSNs. Table. S5 Canonical correlation coefficients and p values of lipid-related genetic scores and lipoproteins. Table. S6 Post hoc analysis revealed correlation coefficients and p values among lipid-related genetic scores and lipoproteins, large-scale network connectivity, CSF biomarkers, and cognitive performance. Table. S7 Twenty-two functional connection links used for classification between groups. Table. S8 Modified model fit indices. Table S9 Results of Structural Path model of direct effects. Figure. S1 Nonlinear curves fitted between cerebrospinal fluid biomarkers and global cognitive performance. Abbreviations: MMSE, mini-mental state examination; ADAS-cog, Alzheimer’s disease assessment scale-cognitive section; Aβ, amyloid 1 to 42 peptide; Tau, total tau; pTau, tau phosphorylated at the threonine 181 position; CSF, cerebrospinal fluid. Figure. S2 Correlations and their significance between the following in patients with EMCI, LMCI and AD: the two clinical cognitive performance variables and clinical CCA mode (A); the three cerebrospinal fluid biomarker variables and CSF CCA mode (B); fifty-five within and pairwise between-network variables and network CCA mode (C); first pairwise CCA mode (D), and second pairwise CCA mode (E). Note P values in A, B and C, have been log10-transformed. Red dashed lines represent a log10-transformed P value of 0.05. Abbreviations: MMSE, mini-mental state examination; ADAS-cog, Alzheimer’s disease assessment scale-cognitive section; Aβ, amyloid 1 to 42 peptide; Tau, total tau; pTau, tau phosphorylated at the threonine 181 position; CSF, cerebrospinal fluid; CCA, canonical correlation analysis. Figure. S3 Correlations and their significance between the following in patients with EMCI, LMCI and AD: the three gene score variables and the second gene CCA mode (A), the thirty-eight serum lipid variables and serum lipid CCA mode (B), the fifth pairs of CCA modes (C) and sixth pairs of CCA modes (D). All data for cholesterol metabolites in the blood were z-transformed. Note that the P values in A and B were log10-transformed. Red dashed lines represent a log10-transformed P value of 0.05. Abbreviations: GPS, genetic protective score; GRS_n, genetic risk score without APOE ε4; RRS, relative risk score without APOE ε4; CCA, canonical correlation analysis. Figure. S4 Radar plots indicating patterns of association for serum lipid, cognitive performance, CSF biomarkers, and polyge [...]
Genes (9): LDLR, SORL1, CETP, ABCA1, BIN1, PICALM, LRP1, CLU, APOE
